Gene lists read by software from the paper's tables and supplementary files (Rummagene). Names were converted to human gene symbols, whatever the organism studied; row order is not kept.

Genes (6): SLC25A5, C6, C4A, C5, C3, CD1A
Column: ACN3-12-523.nxml-Table_1-Neurological_level_of_injury

Paper: PMC11920731
